Source: Rummagene, which extracts columns of genes from supplementary tables. Genes are given as human symbols even where the study used another organism, and not in the table's order.

Genes (2225): BCLAF1, TUT7, LIPH, PHF3, RAP2B, RTN4, ZNF532, AP1B1, HEBP1, ZNF394, FANCI, UIMC1, CPSF2, LRRC57, NASP, DUSP3, KCTD20, SLC7A11, RPL13, KDM6B, UFD1, SRSF10, EIF4B, RBM33, BORCS7, ECPAS, BBC3, HPS4, MT-CO1, MAGED1, GOLGA3, FBXL20, NIBAN1, DUSP5, PA2G4, UTP11, KRABD2, IFI16, MTCL2, EIF3J, RHOC, PHF6, GRIPAP1, S100A11, CPT1C, C11orf58, GNB4, SEH1L, NEDD4, PCSK5, PROSER3, NADK, MICAL2, CDK13, DENND5A, B4GALT5, TFG, PANK3, CENPE, DSE, ARHGAP26, RAPGEF2, TBXA2R, CCDC30, CYTH2, BTG1, ZNF426, WDR73, TYRO3, DDX17, ZBTB38, ZMYND11, IPO7, MELTF, HMGB2, ST3GAL3, HIVEP1, RNPS1, PHF20, PCDHB9, ZNF766, DDX60L, CTCF, STARD9, PUM1, CCNB1, NKAP, EHD1, SLC35F5, MYH9, RPL32, RSL1D1, ARSA, PHC2, TM4SF19, ITGA6, PKM, SLC27A5, SAMD4B, ANXA3, POGLUT3, USP9X, NUDC, KLF3, TPT1, WTIP, ICA1L, CTBP2, PIM1, SFXN1, CDV3, LYSET, RC3H1, BRD2, ZNF90, IHO1, VRK1, JADE2, CAMK1D, ZNF724, AKAP13, DDX5, NOP14, ATP1B2, H1-0, AGO2, NKTR, PRKRA, AK2, TUBGCP2, LOC122539214, KCP, XRCC5, BMPR2, ANXA5, SPIRE1, ARF6, STAU1, CELF1, TSPYL1, CAVIN1, ARIH1, ATL3, DNAJC10, ORC4, ARIH2, DNASE2, RNF227, TAOK1, FDPS, DPM1, TTC3, ENAH, ZFAND3, MED25, SF3B3, MRFAP1, USHBP1, NUBPL, TANGO2, BTN2A1, NUP160, ZNF519, NDRG1, AFF4, PRDX1, ATXN2, RASL10B, SACK1G, SDHA, BAG6, TMBIM6, CCNJL, BRPF3, NPM1, MADD, RNF213, CSDE1, BUB3, PTPRJ, GRAMD1A, HNRNPH1, PIAS2, POMP, TOMM20, NUP153, EIF3H, MTREX, PLEKHH1, PPP6R1, ADSL, PACS2, RPS20, BHLHE40, TRA2B, SYAP1, RELL1, CAST, PMPCB, ATG2A, ODC1, NUCB1, NMNAT1, NF1, TAF2, CTNNA1, CAPN2, DOCK7, NSD1, CHCHD2, HPCAL1, TMC1, HNRNPUL2, FRMD6, HARS1, PIGN, PLEKHG2, PSMD1, DAZAP1, ZBTB20, HSP90AB1, TNRC6B, ITGAL, CREB3L2, RRBP1, ISG20L2, NANS, LAMP3, MED13, YBX3, HNRNPU, SETDB2, PNPLA8, ANXA1, TSLIG3C, TRAF3IP2, HYCC1, EIF3CL, OGFRL1, CDC27, DPYSL2, RBM34, CIT, DCAF13, TPM4, POFUT1, PDP1, OSBPL3, USP5, PAXIP1, LAMA2, SFT2D2, STK3, RPLP1, DCTN2, CD44, CHD4, MAP1A, HAUS3, TERF2, PLEKHB2, PPP1CB, ADAMTS9, SLC5A5, ENTPD1, SUCLG1, TPM3, NUDT14, KPNA2, MCF2L2, ZDHHC9, IER2, CYP4V2, BRAF, CSPP1, CSNK1E, FAM216A, PDE4C, RPL7L1, ZNF141, ECT2, PPIF, HTT, SH3KBP1, NEK9, RUNDC1, EDA, NPLOC4, CBX5, PRRC2B, CLBA1, PLD1, PRDX3, CFD, CAPRIN1, MYH10, OSBPL2, ZNF544, PLD3, SPICE1, AHNAK, CLCC1, RPS24, CYP3A5, RPL37A, STYX, IFTAP, TTC1, GTF2IRD2, WDR6, OTUD5, SH3GL1, ZNF236, KDELR1, RPS5, MTA2, SLC25A3, AASS, NDUFA10, FH, SPEN, TUBB, PFKFB3, CDKL5, CITED2, PPP1R14B, CLK3, ZNFX1, C8orf34, RPAIN, DDX19A, PPARD, DNMBP, FERMT3, DFFA, CDCP1, TEAD1, SNX2, BEST1, EIF4H, PRKAR1A, NUCLEOLIN, CRLF3, POLR1G, YES1, NLRP12, OR14J1, PNMA8C, C6orf62, TRAPPC5, GBE1, RHBDF2, MTHFD2, RPL35A, ZNF714, ATP2A2, ABL2, SLC37A2, DUSP10, JAK1, CCSER2, TRMT112, ERC1, KYNU, GIT1, STAT3, NDUFS7, SUPT16H, APC, MAPK10, PCNT, SDCBP, ZFAND5, HK2, TRNT1, ISY1, PKN1, SRGAP1, RND3, LPP, STK25, PHF12, NUCKS1, ALDH7A1, SP100, MSH5, MID1IP1, GNPTAB, U2SURP, IER5, NBPF14, DCUN1D2, RILPL1, LRRC49, WSB1, ACSL4, EHBP1L1, GGPS1, PALM2AKAP2, SIAE, CRX, EHD4, PNPO, ZBTB8A, RNF41, TMEM170A, FERMT2, ANK2, DCAKD, PTTG1IP, CDC25B, ITGB5, PPP2R1A, RBM28, AKAP12, HMGA2, STT3B, RPL18, MAB21L3, ARHGAP10, ZMAT3, CLK1, NINL, ME2, WAC, RIF1, TPX2, ACIN1, CALU, BLTP1, RAD21, MT-ND6, KAT7, EEIG2, POMGNT1, RPL24, AACS, DUSP6, IL6ST, FOXK1, ALG14, UBE2S, SLC25A6, EPHA10, OR7C1, PPP3CA, HMGCS1, ZFYVE16, IFT172, ARFGAP1, STAT5B, SEC31A, RHOBTB3, PGAM5, ABCC10, DYNC1H1, FUBP3, METTL16, BRCA1, WBP2, NT5DC3, F11R, USP13, PTPN11, RANBP2, PSAP, FBXO42, GGA2, SAMHD1, CRK, ZC3H14, XKR4, H1-4, LMNA, IMPDH2, ZNF208, SNAP23, RPS7, LRRC51, SYP, PLK2, ABI2, LARP4B, CHD8, COPB1, RPL26, GTPBP10, CDC14B, MED13L, OPA3, SYNE2, PEX26, MRPL42, GATAD1, XRCC6, VPS26C, FNDC3B, HDGFL3, BRD7, PDZD2, POM121C, HK3, NAA38, RAB5B, PSMG2, TMED2, CALCOCO2, ESYT2, IPO5, HCFC1, NR3C1, G0S2, EPN1, STK40, PABPC4, MORN3, UBA52, P3H4, MYL12B, AAMDC, OSBPL10, CMSS1, XPO5, SIRT5, CHD6, ZNF354B, CCDC122, BOD1L1, SNF8, MSN, SLC36A3, PRRC2C, FEM1A, KRT8, PLEKHJ1, IFIT2, TMEM41B, POLR2A, CHST15, EHD2, CWC27, OGDH, AHCTF1, POLD4, USP33, SGK1, DLGAP4, RFT1, AP1G2, DCUN1D1, MORF4L2, PPM1G, ATL1, RSF1, AKAP6, PLIN3, TRAM2, KRIT1, U2AF2, IBA57, PUM2, NFE2L1, VPS37B, CREB1, BNIP3L, SPTLC1, MAGIX, PPP3R1, ANKS3, PTPRF, ZNF621, GTF2H2C_2, RCN1, LDHB, KPNA5, IK, NAA25, IGFBP3, HKDC1, SPRYD4, PHLDA1, PTK2, WNT2B, TRIM66, KMT2A, GINS3, CPNE1, METTL14, ABCA1, PRDX5, EZR, KPNA6, PSMD13, DDI2, CAPZA1, LRP10, GPR82, TMED4, CUL4A, TRRAP, MET, SRGAP2C, ZNF274, ARID1A, USP36, EBP, CYBA, MORC4, CTR9, RPL23, AS3MT, HAPSTR1, GFOD2, GLG1, TMEM45A, CCDC90B, SSR2, PPM1F, HSPA8, C5AR2, RPS2, PARK7, PLEKHG1, TSPAN14, HNRNPF, SDC4, POLR2B, VCP, C19orf25, PRDX2, RPL10, ODAD1, MAP1S, CNOT12, ZBTB8B, USP15, PRKCA, KANK2, SLC20A1, CIRBP, MYH11, LYZ, YWHAB, CAPRIN2, MT-CO3, PDPR, UBE2H, GFPT1, SPEG, GATD1, SLC2A3, SEC14L1, ZNF805, ETS1, ZNF587, GLS, SIPA1L1, SLC13A5, USP34, SPTAN1, NOL10, KPNB1, BCL9L, COA1, CC2D2A, ZNF429, TIRAP, ZNF8, CNN2, RUVBL2, CLDND1, TATDN3, E2F7, H2BC5, RANGAP1, CCNL2, THRAP3, TNFAIP2, SS18, ARL2, BNIP3, PDLIM5, CCT4, CCDC150, ECE1, ACADM, SLC35E2B, DEAF1, SULT1B1, CLSTN1, GBF1, IRAK1, CGAS, YEATS2, EDEM3, PTGES3, SLC4A1AP, PLAT, CHST12, SNRPB, GTF2A1, EPRS1, MECP2, MT-ND4L, CCT3, SEMA3C, TBCE, SIN3B, AP3D1, ING1, CERS5, SF3B1, TCEANC, PARP15, PGM3, AP1G1, IFNAR2, SLC35E1, DLG4, UTP15, GPATCH8, ZSWIM8, STK24, SCARB1, SGCE, CMC1, OGFR, CPNE3, TXN, ZNF20, ACAP2, HECTD4, NAV1, NKAIN3, POLR2F, CDC73, ZNF875, RPL10A, NUP210, MAP3K13, ZNF562, ABCF1, FAM177A1, EPAS1, RBM3, ARF1, IL40, PTPN9, EZH1, NME2, UACA, DNAJA1, RBFA, POLE3, ZBTB37, CEP43, PLAUR, MLPH, SERPINH1, CHERP, SIGMAR1, ZBTB25, ATP9B, ALDH2, KANSL3, TUBG1, CAPN7, XIAP, FNDC3A, MINDY2, SCNM1, PCBP1, PLA2G12A, DUSP1, RPS3A, KMT2D, CMBL, NBPF9, WDR19, CDC42EP3, JARID2, EPG5, STX2, XRRA1, CCPG1, NUDT3, CKAP4, CEP20, LRPAP1, TRAPPC10, HNRNPAB, VDAC1, ZNF793, INO80, ILRUN, RRP15, LIG1, SH3PXD2A, MAP1LC3C, SNX22, OTUD3, PPP6R3, MYOF, SETX, OGT, RNF145, ODAPH, TNS3, SMC4, MR1, MYO9A, KIAA1328, BRF1, QRICH1, P4HB, FANCD2OS, BEND3, MFSD2B, LRRFIP2, DCLRE1C, MTF1, GLTP, TXNIP, PRPF38A, RAF1, PMS2, ATP5F1C, CACUL1, VCL, FUT8, CYB5R3, LACTB, STAT2, SPATS2L, ARPC3, CPSF6, ZNF814, KIAA1191, THBS1, TMOD3, CASK, GNA11, GBP2, EMP3, RBCK1, KPNA4, ENOSF1, TBL2, BPNT2, ACBD5, OPHN1, SPG11, CIITA, SLC38A2, WDR31, HMCN2, FAM114A1, PPIB, ZNF195, ATE1, IRF1, AATF, PPIA, DCTN5, ATG13, ANKZF1, CDK6, SPECC1, SRPK1, POR, MEA1, UBR4, EIF4G1, SSR3, CPLANE1, KDM2B, NPEPPS, RPL28, SENP2, CAPG, ZNF217, SCD, NFRKB, DNAJB6, LAMB2, LASP1, GRB10, TAF15, PDIA3, FBXL18, BMAL2, TOP2A, EXOSC8, RPS27, CFL1, KLHL30, RPS6KA5, LUZP1, PSME4, PRMT1, MBTPS1, MS4A4E, PXN, ZMYM6, SPC24, CTSD, SGO2, NFKBIA, NDUFB9, NPHP3, CNPY2, CNNM3, KLRD1, CEP104, MIPOL1, PDK3, AVP, RPL23A, NRBP1, TSLIG3A, GIP, CYP51A1, VAPA, HNRNPD, CD3G, TAPBP, FKBP9, LYRM7, EEF1D, CIRSR, WDR62, LPGAT1, TTPAL, GJB1, ORAI2, GTPBP2, KIAA2012, NCOR1, CD180, RAI14, H2AC19, DIAPH1, MAPK3, PDS5A, CAMK2D, TRIM45, TBC1D32, MCM4, ASXL1, RACK1, ZNF596, ACTN1, GPSM2, MAP3K20, BACH1, EP300, UBE2O, EDEM1, SLC9D1, DIDO1, RPL27, REST, ZCCHC4, ANP32E, CDS2, RPL38, EEF1G, NOL11, BIRC6, TPI1, ZNF207, LRIG2, MCL1, KDM6A, SCAF11, KMT2E, SBF2, JKAMP, NARF, TPMT, TNRC18, HIPK2, EGFR, SH3BGRL3, GTF2I, SEC61A1, RAB13, NCKAP1, TMEM212, CDC42BPB, PGAM1, PIK3C3, MARK2, THOC5, SLC38A1, STK10, PLA2G6, MAP1B, HINFP, DYRK1A, CCDC32, OR10G3, ERN1, TUG1, RPL36, GON4L, MAEA, NPIPB2, ACOX1, MACF1, LRP1, PPIP5K2, HPF1, NDUFS2, ELAVL1, ATXN2L, USP32, SECISBP2, CCT6A, LRRC28, MT-ND4, NFATC3, HAVCR2, SLC44A1, MAP1LC3B, AP2B1, ANXA2, UBR5, MKI67, ADAM18, MAP4K4, DCAF10, MARCHF6, SPAG9, FN1, GLO1, MAPK1IP1L, ASTN2, ZFC3H1, MYL6, MDM2, ICMT, PRKDC, MXRA7, NETO2, RREB1, ZFP36, BSDC1, CCT7, ZNF440, CDYL, OGA, AFDN, CACNA1D, PPARA, VPS33A, PRRT3, RGPD8, TSPAN10, RLIM, PDHX, RPLP2, STIP1, TTC39B, PPP1R15A, HIGD1A, GSK3A, CEBPZOS, HSPA4L, RPS17, TPM1, UTRN, MDH2, CHD2, PHACTR4, CDK12, GATAD2A, KDM1A, NME7, NUMA1, ZNF34, MYLK, P3H1, RSRC1, BLOC1S6, POGZ, RAB11FIP1, EEF1A1, RPS27L, GPLD1, TRPM7, POMK, NPIPB13, PTPRM, AGO3, FOXP4, CTDSP2, PCSK7, USP8, CTSA, RHOF, H2AZ1, DSP, MYO1C, SKIC3, BCAS4, PAIP2, EIF1, NCBP3, AP2A1, RPL41, NONO, ALG1, HAUS2, RPS29, FAM241A, MT-ND3, NOC2L, KIF22, PCCA, PDCD11, SACM1L, PARVA, QSOX1, NME6, DVL3, HMGB1, ARCN1, SEM1, MPRIP, ALDH6A1, PSMB2, MAP4, ANKRD17, RHOB, PTP4A1, KRT19, ATP2B1, NRDC, UBXN7, PDIA4, TOR1AIP2, YY1AP1, CYB561D1, PSD3, GTF2IRD1, ZNF550, QTRT2, RABL6, CCR6, MORC2, RNF222, FAT1, FANCM, PRR11, CHD7, STRIP2, ZFP14, SUGP2, BCAT1, C12orf43, ZNF669, ITGA3, HPS1, F12, TTC7B, OSBPL8, RPSA2, NFAT5, AGRN, INTS6, DDHD2, PRMT2IP, VMP1, TIPARP, FKBP14, LRRC58, ANKRD11, SLC52A1, ZNF506, HDGF, ATP13A3, GLMP, AHR, PSMG4, GPN2, LIX1L, ARRDC3, NOCT, MT-ND5, FBXO27, TIMP2, SMAD2, SENP6, SRCAP, CTSC, WDFY3, CCT5, PGK1, ARHGAP5, TM4SF1, LPIN2, LAMTOR4, GOSR1, HIF1A, NMT1, DDX60, LGMN, POM121, SMURF2, RPL27A, TRIP12, PLOD1, SON, KDM2A, KLHDC4, MRPS16, IPO9, EP400, C15orf40, ATXN7, METTL9, RGS7, TADA3, SEC16A, TMPO, PDE6A, HMGN2, XPO1, QSER1, DBR1, FBH1, INAVA, NIN, MTPAP, TMEM138, CFI, NOL9, MTCH1, PDE4DIP, IRS2, PSMD9, HSPD1, CDC42BPA, SMC1A, ZBTB7A, BUD31, ZNF24, G6PC3, ADD1, MICAL3, PDXK, SPSB2, PCNX4, R3HDM1, TRPV1, PARVB, ATP2B2, LRRFIP1, CCNI, KDM4B, ERLIN2, HSPA4, PLCE1, TAF1D, PCLAF, WDR82, SLC35E3, NAV2, VPS13B, REL, SETD2, RBM12, NANOG, C6orf132, EXOSC10, ZNF345, PRPSAP1, TPD52L2, CBX6, TIGAR, ZCCHC8, SCAMP4, C9orf85, SLC35A3, PIN4, ARHGEF12, RUBCN, JMJD1C, RASAL2, TMED10, H2BC15, SELENOW, MOB3A, ZFR, EGR1, ZNF432, GAS2L3, CMTR1, TNPO2, GLA, HYKK, EYS, PSMD8, GYS1, EIF3L, DNM2, RPL36A, GLOD4, CIZ1, CTSS, HUWE1, PSMD12, MGA, NABP1, MRPS15, RPS15A, DDX18, MAPKAPK2, TSC22D1, GOLGA2, PTBP1, XBP1, AHI1, DOCK9, HADHA, RAB4B, IFT20, VRK3, LHFPL5, DLG1, DENND10, PRKAG2, SPIRE2, BNIPL, SLC28A2, SRGAP2, CFH, ZNF891, TRIM56, OSMR, AFF1, PPP4R3A, SEPTIN9, XPOT, NUP205, ARFGEF2, MTOR, SENP7, IFNLR1, SLC9A7, IFT22, COPS5, SIK1, ARID4B, RPL21, HACD2, NNT, AAK1, EWSR1, TOP1, IRF2BP2, MAT2A, ZNF66, ABCC4, YARS1, KHNYN, CLPB, ZNF442, ENTPD4, ZNF609, PSMA6, POLR3H, DHX9, GDI2, ECHDC2, PSIP1, SNX14, ADAM9, TMUB2, FKBP1A, SUN1, PODXL, SNX32, TECR, MAVS, CCDC180, HMBS, APOBEC3D, WEE1, OS9, MKLN1, MACROH2A1, HJURP, CANT1, STMN1, NLN, ZNF37A, BASP1, GRSF1, TPR, ATL2, UGGT1, PHLDB1, PCDHB1, RPS23, HAPLN4, SEC23A, WHAMM, GPI, PLS3, ACER3, HDAC6, FNIP2, CTDSPL2, PPP2R5C, FAM120A, RPS4X, TUBGCP6, HMGA1, EIF3A, NEU1, MYCBP2, RPS16, KCND3, IRGQ, DDR2, CD151, OAS2, PAFAH1B1, ZNF470, DDX6, CHD3, PFN1, BBS2, ETFB, ZNF264, SSH2, LRPPRC, METTL2B, INTU, ITGB1, SSU72, OSR1, HNRNPK, MYO9B, CCDC86, COQ6, RNASEK, DHX15, LONP1, SSH1, VPS41, RHOA, NIBAN3, TUBD1, OR1I1, PPFIA1, ASNS, STAT6, LRRK1, MED17, RPLP0, MAPKAPK5, GOLGA4, ERCC6L2, GDAP1, CTSH, MAP2K2, TBL1X, GANAB, VIM, ZNF721, MT-CO2, MDM4, RELA, ZZEF1, SZT2, TJAP1, EBPL, UBB, KIF18B, ADAM10, ZC3H8, DGKH, CDC123, ANKLE2, DEK, TBC1D24, BAZ1B, ITGB8, PABIR3, MYO18A, GTPBP4, NMNAT3, MTHFD1, ELP2, JAK3, TMEM192, PALS1, COPB2, WASHC4, GALNT10, CHMP4B, SLC25A32, SEC23B, ZNG1A, UBR2, H3-3B, MFN1, EXTL3, COLGALT1, NUSAP1, SARS1, SHC1, LRCH3, STK4, YME1L1, HNRNPUL1, USP24, ERRFI1, NFIA, KDM5C, ZNF713, RPL11, TAF3, NAA15, ENO1, QTMAN, FAM110D, RPS19, DTX3L, MTG2, NBEAL1, ANKRD12, ZNF26, FRYL, EIF3G, DDOST, KANSL1, REV3L, OPTN, TXNRD1, SQSTM1, HDAC8, RABEP1, GIGYF1, CACNA1A, CPB2, LAMB3, MATR3, NOPCHAP1, TAGLN2, MEMO1, TBCCD1, TLCD2, JOSD1, POLR1A, RPL14, CUL4B, CLP1, STC1, CLN5, IGF2BP3, RABGGTB, MORF4L1, TCOF1, VPS53, ZBTB43, ADSS1, ATP7A, ZDHHC6, DENND6A, VPS13D, PANK2, MYL12A, HELZ, MED12, FOSL2, SCIMP, TNPO1, C6, FLRT2, FTL, LARS1, NRP1, KHDRBS1, NPIPB5, ERBB3, TBC1D17, CREBRF, CSF1, MARK3, PSME3, DLST, MRPS27, FXR1, MT-CYB, PIDD1, TOX4, EIF3E, ZSCAN22, EIF4A3, GIGYF2, CDC42, AP1M1, SETD5, H1-2, ZNF124, DNMT1, C1orf21, DDB1, DST, EIF3B, RBM47, NBPF19, USP22, ZNF451, SAMD4A, SF3B2, SRSF3, HEXB, TRIM22, SKP1, CTNNB1, EIF4A2, HERPUD1, MT-ATP6, VAT1, MTO1, KDM5B, CYB561A3, RPS13, MAFG, CEP350, PMPCA, GART, RPL35, LTBR, PTPN14, ZNF106, TGM2, HSPA9, DAGLB, UBE3C, PABPC1, EPB41L4A, TGIF1, ALS2, TUBA1A, ATP1A3, DUSP4, PAK4, H3-7, RPS14, ZFHX3, GNPTG, ANKRD28, SYNJ2, TAF1, EIF5B, TRUB2, CKAP5, HM13, NXN, ATP5PD, DDX10, CNOT1, GASK1A, SSBP2, CTNND1, PNPT1, INSIG1, GGCX, SCFD1, PGF, SPTBN1, UPP1, PSTPIP2, PES1, RBBP9, GAPVD1, FUS, ZSWIM7, KRR1, RBBP7, RFWD3, UBE2Z, NUDT22, TUBB4B, ITGA7, PCF11, G3BP2, SCAF8, DCTN1, TUBB3, MRPL30, ZNF688, SLC6A6, TAF13, CANX, YAP1, TF, TUBA1B, SCO1, ZNF841, NCOA4, RPS27A, MYO10, CLCN2, UBC, LRSAM1, PDE10A, TFRC, RASGRP3, PER2, AIFM1, CHMP2A, EIF5, ZSCAN12, ATP5MG, CNP, APPL2, RNF168, ACAA2, ADCY6, TAF12, MIDEAS, FADS1, EIF4G2, DEPDC5, SPRING1, HERC4, CYB5R4, GAPDH, PURA, WDR59, DCBLD2, DHX8, CAPNS1, TLK2, ING5, ZNF341, WARS1, IARS1, POLR3A, MT-ND2, IDE, ADAR, CNKSR3, TCTN1, CYP20A1, RAN, ERCC8, RAD51C, DR1, CSNK2A1, TSPAN5, NRDE2, MSH6, DOCK5, VEGFA, FANCL, ERAP1, SPATS2, RPN2, ATP10D, ANKMY1, SPECC1L, LRRC75A, COPA, DDX31, WDR55, PPA1, ZNF619, FSIP2, COPG1, CCDC142, SPRY4, FAU, RPS21, XPNPEP3, FAM124A, CDHR4, SMIM14, RPGRIP1L, MOB1A, EIF3I, TARS1, NIPBL, PSEN2, GNS, HINT1, RPL39, G3BP1, OASL, SERBP1, FGF12, EDRF1, DNAJC7, ARHGAP35, SNIP1, RNF115, PAFAH1B2, LGALS1, EIF2AK2, ILF3, RBM25, DDX21, CCN1, SNRNP200, ERO1B, MAP7D1, ITPR1, NUP62, DBP, HDAC1, ACAD9, TUBB6, MORC3, RAB21, DCP1A, NMT2, STEAP4, MIB1, DDX42, SSR1, CBL, ACOT8, TNFRSF10B, EFCAB14, DVL2, ROCK1, SREBF2, MCM3AP, AP3B1, RPS10, TACC3, ZP3, CIC, DNAH14, HNRNPM, KDM3A, MYC, CLIC4, FOXI3, RAD9A, SETD4, LRRC59, WNK4, KIF1C, LATS1, GYG1, SUPT6H, LMNB2, ZKSCAN8, OR7A17, SYTL2, CTSZ, PHF21A, PLEKHM1, SUPT5H, L2HGDH, ECD, CSKMT, ARHGEF28, MTFMT, PEDS1, ZNF677, ARHGDIA, HERC2, BMP7, NRSN1, PCBP2, MAPK12, PTMS, CD55, TBC1D10B, SPPL2A, PISD, SYN3, SHISA9, RBMS2, RNF10, ERN2, LIFR, RAB7A, TMED5, CCT8, AARS1, F3, GDA, ZNF829, DDX55, PTCH2, OR4F17, RAC1, HELZ2, CAD, PJA2, FAS, TEX2, ZNF616, BIRC5, TKT, MSI2, OTUD7B, CDC37, FIG4, CCND1, SNAPC1, DPF2, UBA1, UBN2, GFAP, COL8A1, UBXN2A, PCM1, HP1BP3, RPL15, IDH2, TIMM17A, RIGI, AKAP9, APLP2, ORC6, MT-ND1, AFMID, GLUL, EXT1, TULP4, AP1S3, KLHL21, ERGIC3, RAD51D, HNRNPA2B1, ZNF318, ARHGAP29, SND1, MACROH2A2, MTRFR, KATNAL2, KLC1, TOP2B, S1PR2, CEP192, PUS7L, PPP1CA, TMEM120B, SEC24C, AMD1, HES2, CORO1C, MMACHC, RBM39, RPAP2, PSEN1, NPC1, CNBP, UBA6, SNRPD1, KRT18, CEP250, LCORL, SERTAD2, PEAK3, MAPK9, POLH, ZEB1, ATP5F1B, RHEB, RICTOR, NOM1, SLC60A2, UGGT2, ZNF850, NACA, ZPR1, ODF2L, STT3A, MMP14, TRIM52, HYOU1, GHITM, CHST6, TCTN3, YBX1, ABHD2, NUP107, MYADM, DDIT4, ZNF347, PRXL2C, ACADVL, TPCN1, NSG1, WDPCP, ACO1, GPRC5A, RBMX, TNIP1, CS, PLIN2, AHNAK2, DNAJB1, FRRS1, ERLEC1, CAPZA2, ANLN, NLRP1, SMPD4, TIGD1, CDK5RAP2, CAT, ARPC5, TMEM154, RCN2, SLFN12L, GPATCH2L, SYMPK, MLEC, GABARAP, WSB2, NIBAN2, MON2, MPDU1, GNAS, ZNF556, TRIM24, SNRPD2, ZFYVE26, BRWD1, SMAD3, ACOT9, ANAPC5, ERO1A, ZFP30, GOLM2, EMC1, FHL3, CIP2A, YIPF6, MNT, GCC2, PLCG2, SMCHD1, EEF2, ACO2, EVI5, NEDD4L, TANC2, GNL3L, ARHGAP1, WAPL, DOT1L, NSRP1, DAZAP2, PCDH11Y, BPTF, KMT2C, ANKRD60, PDK1, IDS, GMEB1, ASPH, NCOA6, PIGT, SSRP1, FTO, SMARCC2, HSP90AA1, ATP1A1, FARP1, ZNF527, CTSB, IQGAP1, FKBP8, ADCY7, EHMT1, PCNX2, FAM53C, CAMSAP2, HYPK, C12orf76, RNASET2, ZC3HAV1, MAGI2, FCF1, SFPQ, NXF1, BTF3, SYTL1, TBC1D20, SF3A1, FLNB, WRAP53, GNG4, CYCS, GCN1, PYGB, HECTD1, GLRX5, MAST4, STXBP5, PRPF8, C2CD3, AP5S1, UBE2D3, HGSNAT, CFLAR, MOB1B, PARP1, FAM107B, FNTA, CD22, ITCH, IGF2R, VPS35, TBK1, BAZ2A, PRKD3, ZDHHC24, TRIO, DLG2, LIMD1, SAT1, RABL2B, DPP9, H2AZ2, DDX3X, PAICS, FNIP1, NADSYN1, SLC25A30, FOXM1, CTRC, ICOSLG, TFPI, SERPING1, KIAA1671, SAR1B, ROCK2, SMARCC1, RALY, RSKR, NALCN, UBAP2L, COG1, ITGA5, B2M, RPL37, ABHD5, TIMM50, FBP2, FYRD1, SGTA, CLIP4, FAM221A, RBBP6, EIF4A1, NCOA3, NUTF2, CYB5D1, HERC5, ARF4, CCDC127, FXN, ZCWPW1, SMS, ARL17A, TOM1L2, CENPF, PLCXD1, EFTUD2, CPEB4, ACTB, ANXA11, SNX15, NUP188, WNK1, TRIM44, DRAP1, WDR26, JDP2, RPL18A, ACLY, BRI3, ATF3, FANCD2, GIMAP2, VPS13A, CDKN1A, COL12A1, CERT1, SRP68, ZNF273, ICE1, TUBA1C, MICALL1, YIPF4, TRIM25, WDR74, RTF2, EXD1, MYO6, AP2M1, RUNX1, GLYR1, ZNF883, PPP1R15B, LYST, SEMA4D, GADD45B, CSTB, ADGRD2, BCL2L1, GNB1, ENO2, SPP2, LRP8, SACS, DYRK3, STEEP1, SF3A2, PDHB
Column: 12935_2023_3087_MOESM5_ESM.csv--Alias
Caption: Next, we performed a k-means clustering analysis with the **5**  Additional file 5. Analysis of the 553 DEG and of the two major clusters identified

Genes (1023): COTL1, PPP1R8, ZFYVE1, UBXN4, BBX, SELENOK, BTAF1, UBAC1, TP53BP2, LARP7, CST3, GNG11, PAFAH1B2, PSME1, ITM2B, PRRC2C, DYNC2I1, S100A10, MRPS21, ABCA1, ARHGDIA, E2F7, LRP1, UAP1L1, ANKRD1, RNASET2, SEPTIN9, UPP1, SEC16A, FOXK2, MAPK12, TNRC18, ATP5PD, DNAJB1, BCL3, CCNG1, ATP5PF, ATF3, TMED7, LGALS3, RAB13, NFE2L1, GATD1, UQCRB, ITGB1, PPARD, FKBP8, NAV2, EIF3A, AREG, GEM, VDAC1, DDIT3, ANXA3, MROH1, MICALL2, DHRS7, IGBP1, NUF2, BRK1, CNTRL, ZRSR2, COPS5, BRD9, IRGQ, SPRY4, CCDC59, IER3, PRPF40A, KIF20B, RCOR1, API5, CELF1, PAPOLA, PRDX3, DDX1, PFKL, TAF3, SLC7A6OS, NFKBIZ, MKI67, CACYBP, HTT, SMCR8, CTDSP1, HSBP1, TMEM59, MRPS10, RPS3A, RELT, DEPDC1, FBXO8, RPLP1, PTGES3, CKS2, CSF1, KIF11, CTBP1, GALNT1, BLOC1S3, TIMP2, CMPK1, SSR1, PDCD5, NOTCH2, SPATS2L, PPCS, GPX1, NDRG1, OLA1, ARPC2, PGPEP1, ARPC3, IGFBP4, PGRMC1, CNOT12, SACK1G, SGK1, IDE, KCNN4, EGR1, UBE2K, SRRM1, BAG6, TUBB4B, TNFRSF9, GRB2, NDUFS5, ZZEF1, CEP55, UBL5, OTUD7B, PDP1, KLHL21, PPP2R1A, EEF1A1, SNRPD2, RPLP0, COPG1, ACACA, SUPT5H, HMGN5, SMAP1, MAP1B, POLM, GHITM, CALD1, FLNA, KRT18, PGK1, TESK1, HGS, EIF3E, CSRNP1, UBE2E1, CREG1, ABL1, MIB1, RPL8, SLC6A6, TIMM9, MED13, CFDP1, SELENOS, JMJD1C, DDX10, NDUFA5, OGDH, ZMIZ1, MVP, ABTB2, MTCL2, RNASEH2B, CEP72, SNRPG, GOLIM4, CDC25B, PPRC1, NT5E, CD74, WASF2, RIPK1, RPS29, BCL9L, ANP32E, EEA1, PITPNM3, RPL10, HSD17B11, S100A6, BTBD9, ATP5MG, MRPL51, SC5D, PPP1R18, DBI, SMG1, RAD21, RSRC2, TCOF1, ADD1, TPT1, ANKRD11, UACA, LYST, SH3PXD2A, CCT6A, MIDEAS, UBE2O, MAFK, BRD7, SAP18, ADCY6, WAC, GBE1, MED12, SUN1, CCDC34, PABPC1, YBX1, TRIM25, CIRSR, TNFAIP3, SQSTM1, ZNF337, CFAP36, CNN3, PRSS23, H1-4, FOXP4, GNL2, PBK, DDOST, EHBP1L1, SLU7, RPL27A, RBM5, SKI, AAK1, MAVS, MAFG, GOLGA2, METAP2, CCNI, ID2, CENPF, RPS7, NPM1, ZNF316, TSPYL1, LTAP1, ATP6V1G1, RPL35, GPRC5A, CILK1, DAZAP1, OPTN, SPTLC1, CABIN1, PRX, TAF1, FIS1, ZNF106, LMNB2, IPO9, DNAJC2, CMTM6, ANKRD26, CMSS1, RPL27, DBF4, CST4, MYO1E, OST4, ATP13A3, GNAS, DPP9, UBE4B, RND3, NUCB2, VBP1, SEPTIN7, SERTAD2, RACK1, VEGFA, HSP90AA1, RPA3, BIRC6, MRPL40, CD63, CLDN4, IFNGR2, COXFA4, ARF6, TNPO2, HIPK2, LSS, MYL12A, PLEKHB2, AIMP1, MYO18A, ERF, RPS2, KLF6, H3C3, RPL38, AHNAK, ARHGEF18, REV3L, UNC13D, DIP2B, PLIN2, MRPL13, ATP5F1E, UQCRH, RPS15A, ITGA2, MT-CO3, NBL1, PRR12, HSP90B1, S100A11, OGT, HCFC1, RPS8, SNRPB2, ARHGEF2, FLNB, LPIN2, ASB1, IRS2, ITGA3, AKAP9, SBDS, MT-CYB, PALLD, SNRNP200, HERC1, RASSF3, TIMM23, PTGS2, HDGFL3, CENPE, EIF1AX, WASHC3, RPL28, DUSP1, RALGPS2, HK2, RPL19, NR4A2, HMGB2, PTP4A2, KDM6B, TAX1BP1, PRRC2A, SEC11C, EIF4G1, FTL, MAPK13, SLC2A3, HNRNPH1, DYNC2LI1, FOSB, NOP58, RPL23A, RBFA, HK1, CLCN7, NSA2, TMED3, SSB, TBCA, RPL35A, RPL7, UBA52, CAV1, DDX21, RPAIN, EIF2S2, PKP4, RAPGEF1, MAT2A, CWC15, PFKP, RPS3, GOLGA4, ENTPD4, MYL12B, MMP1, AGR2, INTS1, SARAF, ERN1, ANP32A, RASA3, RPL29, PPP1R15B, RBBP6, SRP9, VPS13C, CNIH4, TRRAP, PFKFB3, NUP188, KLHL5, BRWD1, GNA11, GPI, BAZ2A, ALCAM, LACC1, ASXL1, VHL, USP5, GOLGB1, WSB1, LTO1, RPS15, TAF15, BSDC1, ABL2, RAB1A, CCDC90B, TCEAL9, PRDX4, TNFSF10, DNTTIP2, NSRP1, RPL5, VPS37B, LUC7L3, FOSL1, RPS19, UPF3B, ATP5F1C, FAM204A, ZNF697, EDF1, ZBTB10, APLP2, SNX6, YWHAE, UBR4, LPIN1, WDSUB1, TMSB4X, SLC30A9, STAT2, RPSA, MLLT6, PTTG1, CLIC4, CAPZA2, COPA, GNL3, MT-ND4L, CTSZ, PPIG, ATP5ME, CTTN, MCTP1, RPL11, RMDN1, AHNAK2, CSE1L, TRIM28, RXRA, SMC6, ITPR1, MANF, TOPORS, PSME3IP1, SLC20A1, GSPT1, HIP1R, HYCC2, TRAK2, CDCP1, PARK7, PDIA6, MOCS2, MAP3K9, DOT1L, SLC38A10, CIT, ATP6V1B2, NAA15, LENG8, ZC3H15, KTN1, HAUS1, CALM2, CDKN1A, SOCS3, RPL6, ST3GAL1, PLAGL2, RBM25, INPPL1, DEK, CKS1B, UTP11, USP34, PHLDA1, CCN1, RWDD1, RPL36, S100A4, RUNX1, RRN3, ZFP36, GTF3C6, DOCK9, RBMX2, FAM32A, POLR2A, HSD17B4, USP24, COPS3, NDUFA12, NUP214, CCAR1, HSPD1, TRIO, CNPPD1, HMGXB3, ZC3H13, MORC4, MYADM, AGRN, ATXN2L, HSPA5, DDIT4, XIAP, FOSL2, CHMP1A, PDXK, RPL14, TSC1, LONP1, ZNF395, ANKRD36, PALM2AKAP2, RPL37, ACADVL, SUB1, TMED2, TMA7, CIC, AMZ2, VAMP3, CST1, ZNF121, NPLOC4, CHPF2, PSMD6, IGFBP6, RSAD1, ZNF460, KLC1, RPS20, RPL37A, NUDT16, GOLGA5, IRAK2, COX6B1, MT-ATP8, GOLM2, ARFGAP1, COMMD6, DDX50, MAPK8IP3, NPC1, SF3A2, ACBD6, SNRPC, C5orf15, COX7B, EVI2B, CBX6, TARS1, SAMD1, CDK11B, OSTC, STK40, DDX6, KMT2D, HUWE1, TP53INP2, SPAG9, IFT57, EIF1, UBAP2L, CLCN6, FLCN, TMX1, RGP1, RPL30, DYNC1H1, RHOB, SERPINA1, GNPDA1, SSH2, ZNF83, RPS18, PCNP, RPL12, HMMR, ZNF24, ATG2A, LDLR, DENR, BTF3, DVL2, MACF1, RBM3, PDIA4, ARHGAP17, ADM, NUCLEOLIN, ARHGAP35, STC1, CNIH1, NACA, EIF5, ZNF646, LSM5, RPL4, MAP9, OXSR1, GDF15, TMEM14C, MT-ND6, KIAA1671, GPX4, ZBTB43, SLC25A37, PTPN14, NOTCH1, RPS25, RRBP1, TM7SF3, CD9, SMC4, FLNC, RPL32, ANAPC2, RPS12, LEMD2, IFT52, CHERP, RPS11, SNX17, TPR, RPL36AL, SPSB1, TCEAL4, STMN1, SLC25A5, EBF4, BHLHE40, RBM15, PEBP1, LAMB3, SFN, DDX3X, FPGS, RNF213, PRELID3B, ABITRAM, ESF1, REXO2, MGA, PRPF38B, RPL15, MTHFR, JUN, MCL1, RPS24, SOD2, RPS21, OCIAD2, ANKRD52, TOP1, NPC2, OARD1, VIRMA, MT-ND4, APBA3, GLO1, MRPL58, FKBP1A, BOLA3, ATP5MK, SPANXB1, LASP1, CDKN3, KIF5B, TMSB10, ITGB1BP1, KDM2A, DNM2, SMURF1, MMP14, NHSL3, WBP2, TUG1, NFKB2, ADAM17, CRTAP, SAR1B, RPS23, TLN1, C11orf58, SPOCD1, KDM3B, EPG5, PTTG1IP, CTNNAL1, SH3RF1, EEIG1, NIBAN2, DVL3, TGM2, TXNDC9, SF3B6, GTF3A, RPL13, MOV10, MTDH, FGFR1, MT-ND5, SERF2, PPIB, ENPP1, KANSL1, YWHAB, CBLB, CITED2, RSL24D1, PSMB7, POFUT4, MSN, MT-CO1, MT-CO2, TXNIP, GATAD2A, CYTH1, PLCG1, GGA2, THOC7, SERPINB1, SIN3B, H1-0, PFDN4, DYNLT3, NET1, MCUB, EIF3F, F2RL1, NUCKS1, YWHAZ, FNIP2, OCIAD1, CTSL, PTMA, PHF14, ATP6V0A1, KIF1C, MARCHF6, STAMBP, ERRFI1, SGCB, RPL3, CKAP2, MRPL18, SDHD, RPS13, CENPU, TMEM123, SKP2, DDX54, JARID2, STARD3, MT-ND2, NOL7, TXN, SREBF2, TXNL1, NDUFB10, B2M, YWHAQ, FGFR1OP2, SRGN, MIMS2, DNAJC8, ID3, PHF1, RPS6, BACH1, PSD3, KHNYN, MED1, KDM5C, VIM, TM4SF1, ASB6, DDX60, DNAJC5, XTBD1, ZNF440, ENDOD1, CARM1, NXF1, SH3KBP1, LIG3, POLR2K, MXRA7, PRRG3, LSM3, SRSF5, MED7, LPAR1, EWSR1, CRYBG3, RPL26, TAPBP, RPL34, CBX3, PLP2, ZFP36L1, DMPK, HECTD4, SRSF11, DDI2, RPL23, HLA-C, SBNO2, TTN, UBE2H, RPS5, UPF2, KCNK6, GRB10, KDELR2, CAPN1, ATP6AP2, PTMS, CCNA2, LAMB1, PEDS1, ARHGAP11A, LGALS1, DRAM2, PLEKHM1, AGO2, IQGAP1, CEP290, TBC1D9B, MYO10, CYTH2, DSTN, SLTM, RPL10A, MTPN, EMC10, IK, ERGIC2, NQO1, MRPL1, TMEM14B, CHD6, TAF1D, ITGA5, B4GALT5, MAN1A2, CLIP4, PDIA3, RPL13A, CYRIB, IKBIP, EDC4, CALR, ARAP1, ANXA2, EXOSC6, MT-ATP6, GFPT1, RPL18, ITPR3, AIG1, AK6, CTSC, NAV3, GTF2A2, FZR1, CCT5, ZEB1, DENND4C, ANLN, RPL41, ZNFX1, GOLGA3, SLC9A1, SRP14, USP22, PPM1F, SPG7, RPS27A, UBB, VMP1, TRAF1, TMEM259, SPRING1, RPS4X, ATP5MJ, CANX, ALG14, PSMB4, ARL3, HMGN1, CMC1, RPS16, DENND5A, ATP5MC3, ZNF621, SYPL1, PIM1, IGFBP3, CDK4, IGFBP7, AP3D1, ENO2, EIF3H, SET, SYVN1, HDAC2, RPL31, SCOC, VAPA, VAT1, PPA1, FKBP3, ILF2, COX7C, LLGL1, GBP2, SEC62, ARFRP1, SH3BGRL, SYF2, NUB1, OGFRL1, CREB3L2, BAHD1, DOCK6, MT-ND3, TAF8, GALNT5, ELOVL5, RAN, PAK4, PTPRM, L1CAM, TOMM7, CMTR2, EIF5B, SEC11A, RSL1D1, ENTPD7, USP1, CAST, POGZ, MDM4, MICAL2, ZBTB4, TXNRD1, POLR3F, TRPC4AP, EIF3J, INSIG1, CHMP3, CLTC, SRP72, PARD3B, LYAR, RPL24, MUC16, MT-ND1, PDAP1, CLGN, EEF1B2, UBLCP1, SEC61G, JMJD6, LRRFIP1, PTBP1, CCDC80, EIF2B3, UQCRQ, FASN, RPS14, MAP7D3, FUS, HNRNPA0, CDC42BPB, SREK1, KCP, FOXK1, RNMT, CCT8, DNMBP, PPP1CC, GAS2L3, SEC63, PPP1R10, RPL7A, SSBP1, NAP1L1, GBA2, ANP32B, JAGN1
Column: 12935_2023_3087_MOESM1_ESM.xlsx-Sheet1-Gene
Caption: MDA-MB-23**1**  Additional file 1. RNA-Seq analysis of differentially expressed genes (DEG) between EVs isolated from control (EVs) or EGCG-treated cells (EGCG-EVs)

Genes (16): MT-ND5, MT-ATP6, MT-ND4, MT-ND2, MT-ATP8, MT-ND6, MT-ND1, MT-CO3, MT-CYB, MT-CO1, MT-ND3, MT-ND4L, MCUB, FIS1, VDAC1, MT-CO2
Column: 12935_2023_Article_3087.nxml--Genes
Caption: of them were effectively detected in EVs and downregulated in the EGCG-EVs samples (Table **1**)  Fold change regulation of mitochondria-related genes detected in the EGCG-EVs vs EVsMT-ATP8MCUBMT-ATP6MT-ND2MT-ND4MT-CO2MT-CYBMT-ND5MT-CO3MT-ND3MT-ND4LMT-ND1MT-CO1MT-ND6FIS1VDAC1

Paper: PMC10576371
